Paper: PMC11199405
Source: Rummagene, which extracts columns of genes from supplementary tables. Genes are given as human symbols even where the study used another organism, and not in the table's order.

Column: fimmu-15-1419363.nxml-Table_1-Gene
Genes (10): TRIM31, CLIC1, COL11A2, HLA-DMB, VWA7, GPSM3, HLA-DPA1, HLA-DPB1, HLA-DRA, TNXB
